Paper: PMC12007265
Source: Rummagene, which extracts columns of genes from supplementary tables. Genes are given as human symbols even where the study used another organism, and not in the table's order.

Column: 13023_2025_Article_3719.nxml-Table_1-Genemutations
Genes (6): AR, CYP17A1, DHX37, LHCGR, NR5A1, SRD5A2

Column: 13023_2025_Article_3719.nxml-Table_3-Gene
Genes (5): AR, CYP17A1, DHX37, LHCGR, NR5A1
